Gene lists read by software from the paper's tables and supplementary files (Rummagene). Names were converted to human gene symbols, whatever the organism studied; row order is not kept.

Genes (8): DLK1, MEST, GRB10, PEG10, IGF2, PEG3, CDKN1C, ASCL2
Column: genes-15-00163.nxml-Table_2-Unnamed_2

Paper: PMC10888310
